Paper: PMC6448860
Source: Rummagene, which extracts columns of genes from supplementary tables. Genes are given as human symbols even where the study used another organism, and not in the table's order.

Column: pone.0214857.s004.doc-0-Symbol
Caption: information in S1 Table and 114 risk genes compiled from public databases (shown in **S2 Table**)  MG risk genes downloaded from three current databases.(DOC)  Click here for additional data file
Genes (103): ABCB1, ACE, ACP1, ADCYAP1, ADRA1D, AHSA1, AIMP2, AP4B1, APRT, AQP4, B3GAT1, BCHE, BHLHE23, BLNK, BLZF1, C2, CACNA1S, CALCA, CALCR, CASP3, CAV3, CCN2, CD28, CD40, CD53, CD69, CDKN2A, CDS1, CFB, CHEK2, CHRNA4, CNOT6, CORIN, CRK, CSF1, CTSS, CTSV, DOK7, ECD, EIF3K, ESR2, FAS, FCGR1A, FCGR3A, FGFR3, GCNT2, GPNMB, GRAP2, GSTT1, HLA-DOA, HLA-DPB1, HLA-DQA2, HLA-DQB2, HLA-DRB4, HLA-E, HLA-G, IFIH1, IFNA1, IFNA13, IFNB1, IGL, IL7R, INS, ISG20, LIF, LTA, MAPK3, MBP, MUSK, MYOG, MZB1, NCAM1, NOCT, NR3C1, NR4A3, NTRK1, OSM, PAM, PDCD1, PDLIM7, PLAAT4, POLDIP2, POMC, PRF1, PTPRC, RAF1, RBM45, RHBDF2, RIGI, RNF19A, ROBO3, SEC14L3, SLAMF1, SLC3A2, SMN1, SMN2, TBC1D9, TEC, TNFAIP3, TTN, TUBB3, UTRN, VIP

Column: pone.0214857.s006.doc-0-Gene
Caption: information on target genes among the 5 candidate drugs and immune-unrelated GO functions in **S4 Table**  Target genes between 5 candidate drugs and GO functions.(DOC)  Click here for additional data file
Genes (7): IFNG, IL2, IL6, LTA, MMP9, NGF, TNF
